Paper: PMC9822106 (part 61 of 178)
Source: Rummagene, which extracts columns of genes from supplementary tables. Genes are given as human symbols even where the study used another organism, and not in the table's order.

Column: pcbi.1010761.s009.xlsx-Epi_GEMs-V391
Genes (42): VILL, FDCSP, CCDC88A, MAL, MARCKSL1, LYAR, DENND2D, FOXK1, SOCS1, ZKSCAN1, SERPINB5, PPIC, SPAG9, COL17A1, FMOD, KRT17, TMEM63A, ATP6V1A, ELMO2, RP2, RB1, ZBP1, RNF24, MFGE8, AMZ1, FBN2, PMAIP1, DDX60L, CHD3, ALDH1A3, RHEX, FAS, ZNF354B, LRG1, SHLD1, RBM26, DDX10, USP9X, SPON1, MEOX1, TGFBR1, APOBEC3C

Column: pcbi.1010761.s009.xlsx-Epi_GEMs-V392
Genes (42): DAPP1, PHKB, RBP7, SF3B3, HAGHL, NTHL1, LPCAT4, MTMR3, IFI6, AUTS2, ZNF652, FOXO3, PDGFRA, SPOPL, ACP6, SMC1A, TTF1, PTMA, ELK4, BLVRB, CHD3, UBXN2A, SEC24A, SPRR2D, PLXNB2, PMEPA1, ZNF426, IL13RA2, FSAF1, CCDC57, SELENOM, PERP, LYPLAL1, PLEKHA1, AMIGO2, STAMBPL1, CDC20, PHACTR4, KRI1, ALDOC, CC2D1A, MVD

Column: pcbi.1010761.s009.xlsx-Epi_GEMs-V393
Genes (48): PLXNB2, SLC35A1, RPRD1B, PPP1R35, SLC2A13, SWAP70, PARP12, MAP3K12, SERPINB7, KLF5, UBXN11, TNFSF10, TMEM127, NBN, APMAP, TAS2R4, LGALS9B, DSC3, CCDC14, CD68, UBE2W, ITM2C, EGR2, RBMXL1, NEDD9, RDH13, MYL2, HSH2D, ACP5, ARHGEF37, APOOL, MRPS31, TCIM, NFATC2IP, LAMC1, CENATAC, KMT2D, SELL, NF1, MPZL3, BRD10, PCDH1, EBLN2, NCOA3, SCN3B, SRRT, NFIB, TAFA2

Column: pcbi.1010761.s009.xlsx-Epi_GEMs-V394
Genes (44): NFX1, IRGQ, IER2, SYS1, NRAS, PHTF1, AGL, CLN8, FAM91A1, DEFB1, MAP4K5, THBS2, RAPGEF2, TMEM45A, MMP11, SAMD8, CD55, FOS, OSBPL11, CD300E, HAUS3, CXCL1, TOPORS, TRPS1, RDH10, SLC31A2, TCEAL9, PGD, CBR4, C1QC, ARL5B, UACA, TRIM33, NCK2, SLC35A1, TMOD1, CTCF, N4BP2, RAD9A, SERTAD2, SLC37A3, LETMD1, KCTD13, SBNO1

Column: pcbi.1010761.s009.xlsx-Epi_GEMs-V395
Genes (47): MTRFR, RIN2, PDS5B, ZBTB1, DAAM1, PGLYRP2, KLHDC7B, TUBB4B, SECISBP2L, PEX39, HEXIM1, DAPP1, CDC42EP4, PIEZO1, PDS5A, SETD5, RNF103, DIPK2A, RCOR1, RIN3, ZFP82, MBOAT7, BOD1L1, DGKA, PRXL2A, IFI27, UPF3B, CDH23, TSPOAP1, ETNK1, BCL2L1, CFD, TYMS, GNAQ, PGAP1, ETV1, COG3, EPCAM, CKAP4, RFLNB, STX1A, PRKRIP1, CYB5R1, UTY, IRF7, MT1F, EDEM3

Column: pcbi.1010761.s009.xlsx-Epi_GEMs-V396
Genes (46): ASCL2, EGLN1, DENND10, PHLDB3, TSPAN13, CACUL1, GLE1, BLM, DIS3, GGT1, PURB, CCNB2, STEAP4, TUG1, FBXO21, VEGFA, MIB1, MED14, SNX13, AGTPBP1, RIMKLB, CLDN5, COXFA4L2, ZNF524, ZNF14, DCUN1D1, UBA1, FBXO28, IFITM1, NACA2, TRMT10C, APOA1, SMG7, TNKS2, CD40, PHC3, FABP5, PHLDA1, PUM1, MYL11, KIZ, ATMIN, MAFK, S100A14, SMAD7, CLEC4C

Column: pcbi.1010761.s009.xlsx-Epi_GEMs-V397
Genes (44): MED15, PARP6, H4C8, JMY, SAT1, LPAR6, ADA, AEBP1, LYRM9, RETREG3, MPZL2, SYCE1L, RANGRF, COL5A2, TCTN3, AKNA, SUN1, PRKX, PIEZO1, EPCAM, ATF3, H1-0, SERPINF1, APOBEC3G, CAPG, TNNI2, UXS1, AQP9, CXCL17, IKZF2, P2RY11, RNF220, ING3, TMEM120A, UBR5, MFAP2, FAM110A, ZSCAN12, RESF1, PCED1A, KDM3B, CCNB1, HUS1, RMND5A

Column: pcbi.1010761.s009.xlsx-Epi_GEMs-V398
Genes (45): CCL2, APOL2, CSNK2A2, UBR2, BTG2, HILPDA, MIS18BP1, LIN7A, CDKN2A, SCRN2, AGO3, NOCT, PGM2L1, IL2RA, SUN1, CADM1, CMIP, CTSD, NEXN, IP6K1, CALD1, TMPRSS11E, RHOB, S100A13, NUPR1, CLDND2, VPS53, PCGF3, TBPL1, APMAP, CYP24A1, CRY1, TCIM, ZNF169, RNF168, TYMS, SERTAD3, FYCO1, PLAT, ZBTB20, CAMK2G, IFIT3, ZNF277, PRSS8, PI4KB

Column: pcbi.1010761.s009.xlsx-Epi_GEMs-V399
Genes (43): RNF4, BTBD7, DOT1L, IL11RA, IGF2R, TRANK1, KDM3A, VPS13C, TCOF1, CYP2R1, DUSP16, S100A7, MIEF1, SGF29, HGSNAT, P4HA2, JUNB, SEC23A, SLC16A13, IGFBP7, PSD4, PUM1, NSG1, XRN1, ABHD14A, TXNDC11, RASGRP1, VCL, TNFSF10, ASS1, AMT, MAP1LC3B2, EXOSC6, NFKBIA, SRRT, MED13, RAB3GAP1, ZMYM6, SLC2A4RG, ELF4, SULT1A1, KAT6B, KLHL24

Column: pcbi.1010761.s009.xlsx-Epi_GEMs-V400
Genes (48): PRDX1, LAMC2, XIAP, ZNF461, POGZ, C2CD2L, PTCD3, TPP2, LYST, ICAM1, ITFG1, DPP8, TUBB6, SLC25A37, STAT6, STX12, F3, XRCC4, FMR1, ABHD3, ETS2, RAB21, SMAGP, KRT75, TNFAIP2, PLK2, GCNT2, MTUS1, ESF1, NACA2, VWA5A, IGFBP4, FOLR3, HLX, FYRD1, CNOT8, JAK2, POLR1F, CXCL5, PLA2G2A, SULT1A1, DGCR2, CBR4, TMEM170B, LRIG1, HSPG2, ANK3, PECR

Column: pcbi.1010761.s009.xlsx-Epi_GEMs-V401
Genes (45): OAS1, SLC16A3, UBR5, SLCO3A1, SENP6, DDX3Y, TSHZ2, VWA1, COL13A1, COL18A1, NTHL1, IL1R1, DENND10, TTC9, BNIP3, ETV6, NIBAN2, MEPCE, RBM10, STIM2, SLC25A26, CBFA2T2, SLC25A38, ANKFY1, NR2C2, MAP1B, ZNF487, CD81, NADSYN1, LAMA3, TNFRSF25, MAN1A1, MIA3, MYBL1, MEGF9, MAP3K1, ADAM15, FNDC3B, IL6ST, PBX2, LRP2BP, FAM13C, RNFT1, IGFLR1, PFKFB3

Column: pcbi.1010761.s009.xlsx-Epi_GEMs-V402
Genes (48): PSME4, LYST, HMOX1, GRHL1, JAK2, CX3CR1, HEXIM1, CKB, ZNF317, KANSL2, MIA3, C15orf40, NECTIN2, BNIP3L, CCL20, B4GALT5, DDX60, FBXO21, ICA1L, CSKMT, SOCS7, LTBP4, C10orf95, CD83, EXOC6, NCOA4, TAGLN, SYNPO2, ZNF101, FBXW7, CTSC, SETD5, SCAMP1, SLC7A5, ABCG1, METTL8, HK2, FBXO3, JMY, ARL8B, CCDC174, NFAT5, ZNF813, PANK2, HSPA1L, CCN2, KLK10, CPSF2

Column: pcbi.1010761.s009.xlsx-Epi_GEMs-V403
Genes (46): CDKN2D, ITGA6, CHD7, NFATC2IP, APOE, PRMT9, RNF111, GABARAPL1, RPRD1A, SIRT1, SLC31A2, SNX14, PPP1R15B, ATG2B, MBTPS1, RFLNB, DTX3L, FOSL2, TUG1, CA11, PGAP1, FABP3, HSPH1, SLC30A7, DOK3, DLG1, IER5L, BMAL1, SRGAP2, TOR1AIP2, SUN1, BICD1, ARHGEF37, NELL2, FUT8, ELL2, DGCR6, ZBED4, PTPRS, SNAP47, IFI44, MAP1A, HMOX1, PLIN2, ABLIM1, MSI2

Column: pcbi.1010761.s009.xlsx-Epi_GEMs-V404
Genes (49): NAA25, DNASE1, PBX2, UXS1, PHLDB3, ASAP1, HSP90AA1, MRPS31, ODAPH, IGFBP7, TMEM154, ZNF302, MT1X, CDK11B, IFITM1, NT5C3A, PRRC2A, EED, STK26, LAMB3, CENPM, FCAR, TANGO6, ITGB8, PSME4, TOPORS, ZFP30, NEXN, CUX1, HOXB3, TVP23C, RRAD, NINL, RIF1, DAAM1, PGF, ZNF410, DENND2C, TCEAL9, LLGL2, MUC4, LTA4H, SKI, BAG5, BRD3, ARMCX3, KIF5C, IL3RA, RNF130

Column: pcbi.1010761.s009.xlsx-Epi_GEMs-V405
Genes (47): ME2, CDH13, MCRIP2, PCDH17, INTS1, WFDC2, NBPF10, EML4, TIPARP, ATP11A, GBP3, TMEM80, FASLG, CPEB3, TMT1A, MPZL3, ASF1A, TUT1, ATF1, CDC42EP3, C1R, UBA1, APP, F8A1, CCL7, KRT6A, SCO2, RENBP, PRXL2A, MARCKS, HSPH1, CXADR, BICDL1, H2AC8, BEST1, MYO15B, STEAP4, HILPDA, KLF11, PPP4R3B, TRIM14, OVOL1, MFHAS1, IRF7, RNFT1, SYNGR1, EHF

Column: pcbi.1010761.s009.xlsx-Epi_GEMs-V406
Genes (44): FCF1, KCNMA1, CWC25, ZNF677, ARSB, ZNF841, TMEM87B, RAI14, TOB1, FXYD3, IFITM1, NBN, RMND5A, RDH10, STK24, RNFT1, SNX9, SMCHD1, MICA, ITCH, ZNF529, MCTP1, RAB1B, NUP50, MYBL2, NOL10, RGS3, ADAMTS1, CALML5, LGALS3BP, SELENOM, INPP5K, MLH3, PCNA, STMN1, THAP7, HEATR5B, ATP6V1A, KIAA1328, SMARCC2, LRRC37A2, ABCA1, STYX, GM2A

Column: pcbi.1010761.s009.xlsx-Epi_GEMs-V407
Genes (45): CD81, AP1AR, TUG1, TSC2, MYLK, CRYZL1, SLC71A2, ABHD17A, GSR, USP53, OTUD5, SP3, IL1RAP, ANXA1, CMTM4, PHF3, CMTM8, RPS3A, ZNF703, CHD7, IGF2R, SWAP70, NR4A2, SLK, PTPN9, HEY1, ETV7, LUM, BNIP3L, PXDN, TRAPPC5, CARD11, SPINT1, UXS1, KYNU, DAPL1, SLC10A7, RAMP2, SLCO3A1, TTC9, ZNF480, METTL22, ARSA, MMP14, KDM6B

Column: pcbi.1010761.s009.xlsx-Epi_GEMs-V408
Genes (46): ALOX5AP, SPINT1, RMDN2, PLCB1, COCH, FBP1, RHPN1, POLM, EFNA1, IL13RA1, ZBTB14, MAP2K7, CDK11A, SFR1, ZNF148, CREBBP, PRR7, C12orf76, FAM217B, ATAD2, IFIT2, CDKN2D, NQO1, ATP6V1B2, TMEM60, FCHSD2, EPB41L3, CCNK, RAB2B, CDKN1A, IRF7, FAR1, NXPH4, MAPKAPK2, GFOD1, AHR, MKI67, F2R, CCP110, PDP1, SLC46A3, MARCKS, MBOAT1, DUSP22, IFITM3, CYP27A1

Column: pcbi.1010761.s009.xlsx-Epi_GEMs-V409
Genes (45): USP12, SCAF4, ZNF567, GZMK, PGM2L1, THAP7, DMXL2, HES4, DRC12, TMEM41B, ITM2C, NEU1, TRIOBP, VIRMA, METRNL, KLHDC7B, UNC119, OPN3, ZNF75A, LRP1, AGR3, FANCA, STXBP4, DGCR2, HBEGF, NSUN6, DNAAF2, SKIC2, IL4R, CNOT9, KRIT1, CCDC91, SDR16C5, COL7A1, VNN2, TIPARP, TFPI2, ZRANB1, EPHA4, JUP, ENO2, TPPP3, DUSP1, SERPINF1, ATF3

Column: pcbi.1010761.s009.xlsx-Epi_GEMs-V410
Genes (47): INHBA, B3GAT2, IGFBP7, ZNF287, SLC25A37, CCNL2, RCHY1, GSE1, UBE2C, XRRA1, LYRM7, MKNK1, RANBP2, LAMC1, METTL8, FAM110A, CXCL14, TBXAS1, VPS13D, GLYR1, C19orf33, DIS3L2, ZNF141, ARHGEF26, PHLDA1, CIART, NFAT5, B4GALT1, ATP9B, CD2, SOCS2, MED1, STRN, ESYT2, BCL2L14, MIS18BP1, BCL3, SHTN1, MRPS31, LYSMD3, TLR8, COL6A1, ENC1, NEU1, VWA1, GAPVD1, APOBEC3C

Column: pcbi.1010761.s009.xlsx-Epi_GEMs-V411
Genes (47): HILPDA, S100A14, RBM12B, DLG1, ZNF652, SLC2A1, DTNBP1, MFGE8, ARMH3, BLOC1S3, ZBTB14, CSGALNACT1, CST6, TGFA, H1-2, LFNG, RGS16, WDR11, P2RX5, PMP22, TWIST2, TTC22, ZNF644, XPA, LARP4B, DENND11, MYSM1, MCM3, PNPLA2, TASOR, SLC25A37, AGFG1, MPZL2, PCNX4, CD69, AKAP11, ZNF397, RCOR1, ACYP2, BLOC1S6, KHDC4, DCUN1D1, LCE3D, ZDHHC6, ITGAX, NFYA, RRAS2

Column: pcbi.1010761.s009.xlsx-Epi_GEMs-V412
Genes (44): ALDH2, DUOX1, SNIP1, HERC4, SYCE1L, EML4, ARHGAP26, CENPB, EDNRB, RNF44, BLVRB, SLC31A2, TNFAIP3, METTL17, H2AZ1, DUSP14, TNFSF10, TMEM106B, MAFF, JARID2, KCNN4, SYNPO2, ACAT1, ALDOC, NT5C3A, VPS52, HSPBAP1, PCYT1A, PSME4, PLK1, SKI, UGDH, NFIB, MED16, PRR5, KLK8, ADGRL2, PRRC2A, SPINT1, SH3BP2, GNA15, DIP2A, TIA1, SYP

Column: pcbi.1010761.s009.xlsx-Epi_GEMs-V413
Genes (46): MT1F, PFKFB3, TNPO3, UQCC5, PELI1, ZBTB35, PDGFD, LOXL2, NAP1L5, PPIC, CRKL, CLEC2D, PPP2R5A, TXN, MBD3, RPRD1A, TK2, FRMD4B, MNDA, ID1, ZNF148, IRF2BPL, NELL2, ARL4A, PIKFYVE, CCL21, CD81, NQO1, SLC39A9, WASHC4, DENND1A, CCDC30, SDR39U1, CFAP20, ZFR, VPS53, CHFR, TK1, CPPED1, HERC5, FCAR, CLDN4, AP4S1, TIGIT, FBXW11, MED17

Column: pcbi.1010761.s009.xlsx-Epi_GEMs-V414
Genes (43): ATP1B1, SERPINB13, PGPEP1, SMIM22, KLF4, SLCO2A1, HGS, IRAK2, TMEM154, H2AX, MAFF, ALDH3B1, DOCK11, EFNA1, TMEM191B, ZNF577, PHLDA2, IL36G, ANKRD36C, KLF5, ORAI2, IST1, KREMEN2, LAMB1, DGKA, ECE1, TK1, PPP1R35, ACTB, NNT, DAAM1, ZDHHC6, PARP4, SPIN2B, PLCB1, RBMXL1, IRAK1, TMEM65, CUTC, CXADR, S100A12, STXBP6, TIAM1

Column: pcbi.1010761.s009.xlsx-Epi_GEMs-V415
Genes (40): HBA2, PRR14, VCL, AP1M1, VPS37B, DIDO1, SMCO4, TIFA, SYNJ2BP, HSD11B1, CAMTA2, CD79B, ZCCHC10, MNMIP1, SOX9, EML4, CDK13, NFE2, GSN, IDNK, AKAP17A, BNIP3L, EXOC6, CTTN, MAP2K7, SERTAD3, RNF141, CDK11B, TRAF5, DIP2B, TPD52, TBC1D10B, TSPAN13, FBLN2, FOS, IFFO1, GCNT1, BAG5, COL7A1, CAPS

Column: pcbi.1010761.s009.xlsx-Epi_GEMs-V416
Genes (45): ZFAND2A, RNF113A, SNX29, CHMP7, C2CD3, MMP23B, ZC3H8, RCOR3, STS, TNF, SERINC5, KHDC4, MANBA, STXBP3, CFD, N4BP1, VAMP4, SAT1, MYO1F, CHCHD6, PRKAR2A, TMEM33, BACH1, SLCO3A1, PBXIP1, RBM47, CLDN7, ZNFX1, PRDM1, TBKBP1, IRF2BPL, RXRA, CRABP2, KDM2B, MS4A6A, ZBTB40, BIRC5, ACTN1, BTG1, CD55, RIF1, EFHC1, THAP7, NRG1, UXS1

Column: pcbi.1010761.s009.xlsx-Epi_GEMs-V417
Genes (46): TNFRSF21, ZNF397, ITGA2, UPK1B, PHF3, EGLN3, ZKSCAN1, KCNE4, AMDHD2, METTL3, ANAPC1, TSHZ2, GZMK, ACTB, CHRNB1, YPEL4, TMEM192, UBXN7, ZNF143, RXRA, CHMP6, BACE2, TUBB, USP7, MARCKSL1, EXOC3, OXR1, SMPDL3A, C16orf54, SLC2A13, LMCD1, CEBPB, CGAS, ZNF292, CD300E, ZBED5, TMEM40, RASSF7, CORO1C, TMEM120A, MAN2B1, FAS, ZNF76, ARHGAP17, BLNK, BTBD9

Column: pcbi.1010761.s009.xlsx-Epi_GEMs-V418
Genes (43): PHKB, ADM, USP10, PLCB2, DKK3, DHRS1, WDFY1, YLPM1, MCM3AP, GNPAT, MPHOSPH9, ACOT7, RANBP2, RARRES2, ZFR, P4HA1, CHORDC1, MBD5, PADI2, TOM1, RGS1, NUFIP2, TRAPPC10, PROB1, APCDD1, MAP3K7, PHF21A, ERCC6L2, STAG3, MED16, TNIP3, DAB2, RBM26, SLK, FCER1A, HPS1, GPATCH2L, ERGIC1, BDP1, POLG, NPEPPS, TCF4, CEP350

Column: pcbi.1010761.s009.xlsx-Epi_GEMs-V419
Genes (46): BANP, AGO2, ZNF638, TMEM41B, MXI1, CDKN2C, PLCE1, GFOD1, GPANK1, SKIC3, GPR15LG, MAP4K4, RUFY1, ATXN7L3B, SRRT, MGP, TNIK, CASC3, RBM33, CHMP7, MED14, SMPDL3A, CAVIN1, CLSTN1, COL7A1, TUBA1B, CUX1, MNMIP1, CXXC1, DLG1, ECM1, TBC1D20, LGALS3BP, MPZL2, SERPINB9, EVI5L, DEFB1, DYNC2I1, ZNF217, MAFF, FAM3D, TCAP, MED15, RNF141, KRTDAP, LYPD3

Column: pcbi.1010761.s009.xlsx-Epi_GEMs-V420
Genes (45): ITGB8, ITGB2, YTHDF1, RANGRF, CAPS, CRIP2, CD40, TRMT6, HSPA2, OPA1, ZNF526, COXFA4L2, BLOC1S3, E2F3, TSPAN7, NUDT17, CD81, SPTY2D1, NAA16, SFT2D2, ADGRE1, AGAP9, ZFHX3, TMLHE, KIAA0040, ATF5, ZNF525, ZMYM5, SARM1, PIGN, RGS2, MBOAT7, TSHZ2, DYNC1LI2, SERTAD3, DDIT4, MTFP1, DUSP10, RNF19B, CHD3, SERTAD2, LIMA1, CTSV, SEPSECS, CPSF7

Column: pcbi.1010761.s009.xlsx-Epi_GEMs-V421
Genes (45): SECTM1, CREM, ZSWIM1, TFDP2, BEX4, ADIRF, NEFL, WIPF2, SGSM3, JAG2, SLAIN1, NUFIP2, ZNF688, IL1A, WDR76, PTTG1, RUBCN, MBTPS1, CHMP6, CCNL2, TBC1D19, TPRG1, C1S, MUC4, FCRL2, TTF1, RELT, MAP1LC3A, FEM1C, FCER1A, AMFR, KLHDC7B, LGALS1, SEMA6A, GON4L, CENPC, ATP10D, NR2C1, NKAPD1, CDC42EP4, FSCN1, RAP2C, AMN1, KHDC4, LYPD3

Column: pcbi.1010761.s009.xlsx-Epi_GEMs-V422
Genes (45): HTRA1, ASPSCR1, VCAN, PTGIR, LDLRAP1, MAFK, NCKAP5L, RIPK3, WWP1, FAM110A, SLC25A36, CPPED1, NIBAN2, RNF216, RC3H1, SLC39A8, IRF2BPL, WDR82, CLEC4A, RASSF7, POLR1F, ALKBH6, MYLIP, CREBBP, ANKRA2, TRIM13, ANKRD37, EXOC3, BCAS1, LY6D, KIAA1143, VEZF1, LY6G5C, AREG, VAV3, ARHGAP1, IDNK, SUMO4, YBX3, ING1, PATJ, STAB1, ANKRD13A, PPIL2, MTMR1

Column: pcbi.1010761.s009.xlsx-Epi_GEMs-V423
Genes (47): LGALS1, FURIN, GOLPH3, AHI1, SMIM8, CCR4, UBE2Q1, NT5C2, RAB27A, MEF2D, NEK4, LAYN, CCAR2, ZNF776, AKR1C1, EDEM1, SMIM14, NIBAN2, ICAM1, ZSWIM9, LIPA, ZNF267, TMEM176A, NFIB, RBM33, DHRS3, MLH3, NAA30, STXBP4, GATAD2A, RBM14, TNFRSF21, NRG1, TMEM156, GNA15, TCF7, MYO6, IRF2BPL, GALNT1, MSL1, CLN3, CLEC4D, PPIF, C15orf40, MPRIP, GPR15LG, CMTM4

Column: pcbi.1010761.s009.xlsx-Epi_GEMs-V424
Genes (49): TTF1, CTSC, RARRES2, TTPAL, AGA, ZNF407, PCSK5, ERGIC1, TSLIG3C, SRF, TRIM25, GCLM, TM7SF2, HNRNPLL, ZSWIM4, AP1S2, LPAR6, LIMS2, ZAP70, DDX3Y, ELF3, CRABP1, PRKAR2A, PPP1R3E, HERC4, SPRTN, LACTB, CCDC80, ZNF74, BROX, MARK2, ALG12, MT1X, KLK8, TMEM140, RAB31, HIP1R, GPX1, PPP1R10, WWP2, NIBAN2, KIAA0040, C21orf91, CORO7, SEPSECS, CERK, NUSAP1, N4BP1, RFESD

Column: pcbi.1010761.s009.xlsx-Epi_GEMs-V425
Genes (42): TLK1, EGR1, YPEL2, TMEM181, MBTPS1, NUP98, CAPRIN2, MLLT11, SLC2A11, USP12, CTSL, HNRNPLL, CLN8, SESN3, HERC3, PRRC2B, PRR14, SLC7A5, DYNC1LI2, ZNF74, CHD3, P2RY8, UCHL1, FIG4, TRIM14, CFL2, RUNX2, RPL23A, MNDA, KLF16, MEI1, OAS1, PPM1K, NBL1, TMEM176B, ERGIC1, KLHDC4, COLEC12, NAA16, TRIQK, DPF2, WDR73

Column: pcbi.1010761.s009.xlsx-Epi_GEMs-V426
Genes (46): MAP3K11, CHERP, MTA2, IFRD1, FILIP1L, CSKMT, IFIT5, DLG1, HNRNPLL, ARIH2, LYN, STAG1, SETD2, EDEM3, ZNF101, GTF2B, DHRS3, UBXN2A, STRN, STEAP4, RPL3, MPZ, LTA4H, SLC43A1, TBX1, TBPL1, ZNF480, PRR14L, LY6K, TENT5C, ZNF524, CREM, DGCR6, TUBGCP6, ALDH1A1, TTF1, FTH1, CUL4A, MED13L, FHIP2B, NCAM1, CBX4, SLC39A10, LDLR, OLIG1, ZNF385A

Column: pcbi.1010761.s009.xlsx-Epi_GEMs-V427
Genes (43): APMAP, DKK1, TMEM131, NT5C3A, TNFSF4, GTF2B, ZNF91, PRR7, PGD, FSAF1, NGDN, USP47, SLC16A6, ZNF529, TMEM154, MB, CSNK1G3, H2BC21, ZNF701, GPR183, TNKS2, ZNF394, SERINC2, DHRS1, PNPT1, SDCBP2, BHLHE40, C15orf40, ZFYVE16, PILRB, TLK1, TLE3, ELAPOR1, RREB1, SLC25A37, ZNF37A, RNF168, FAS, AFTPH, USP53, RTN1, RYBP, CLEC12A

Column: pcbi.1010761.s009.xlsx-Epi_GEMs-V428
Genes (49): GPANK1, FGFBP1, DCAF5, SERPINF1, SLC7A6, FMR1, FBXO42, STMN1, TBCD, CLCA2, GJA4, GNAQ, CRCP, CCNL2, SDR39U1, ZNF680, CDK6, STXBP3, STMN3, IL36RN, SLC36A1, TUBGCP6, TXNIP, STX3, NPRL2, PTPRB, CAPS, ACOX1, S1PR2, CD27, DDX3Y, PHF3, DHX57, CCDC152, SIN3B, STRN3, GRAP, CCDC14, TMEM154, CPSF7, NNMT, ANKRD37, SLC12A6, PRR4, ABHD3, STN1, SLC16A3, NAPB, SLMAP

Column: pcbi.1010761.s009.xlsx-Epi_GEMs-V429
Genes (43): OXR1, HCAR2, CYP4V2, PGAP1, NABP1, SLC25A24, SNX14, PBRM1, POLG2, COP1, CCL11, C6orf47, BMPR2, SAMD4B, RADX, GTF2IRD2B, ARIH2, PHTF2, FSAF1, PAXBP1, YBEY, IL32, TUBGCP6, C2, SMKR1, GIGYF1, PIGA, ZNF780B, ARSD, DYRK1A, RREB1, CNN3, PERP, LYST, GNA15, CENPW, PPP2R5E, CYB561D2, MPPE1, SERPINB5, MFSD11, PMAIP1, RNF214

Column: pcbi.1010761.s009.xlsx-Epi_GEMs-V430
Genes (44): AMT, ATXN3, PRSS23, MX1, ZNF420, IL9R, FBLN1, UXS1, EID3, HSF4, LY86, AHR, RNF144B, GAK, EDN2, TMEM181, ZNF276, PDLIM4, THAP7, AP5M1, LTBP4, SLC2A1, TXNDC11, MXI1, ARL17A, CCDC82, INSR, MYBL2, SCO2, KRT6A, PPP3CB, DUSP14, RAD9A, CCDC170, TNKS2, SIN3A, KLF7, TRMO, CCL7, ACKR3, GRHL1, TMEM245, PPP2R5A, IFIT1

Column: pcbi.1010761.s009.xlsx-Epi_GEMs-V431
Genes (46): VPS13A, LYRM7, ARFGEF1, PIGA, MTUS1, CERT1, ZBTB24, ETV6, GRN, ASNS, IL13RA1, NUPR1, PTGDS, SUZ12, SPIN2B, TSLIG3B, NGLY1, THAP7, FBXL3, LAYN, ULK2, FOXK1, MARF1, FBXO11, SLC25A26, NOCT, DPY19L3, VPS37B, SAT1, ACTL8, LTB4R, CNOT11, PAQR8, PAXBP1, PODXL, RPL7, CD7, GNA13, AKAP8L, KRT8, UPF3B, SPMIP8, PHKB, HCFC1, ELK4, CEP126

Column: pcbi.1010761.s009.xlsx-Epi_GEMs-V432
Genes (45): HAGHL, PLAT, KDM2A, CLEC11A, C1orf56, TIRAP, GLE1, IFIT5, PTCD3, ECE1, HAL, S100A16, CXCL10, TUBGCP2, AGR2, CCNB1, FRMD4A, MED29, LRRC7, NTRK1, MEST, NF1, UIMC1, ORC4, PANK2, GGA2, PHC3, VCAN, PREPL, PLAUR, ACYP2, SLC35E3, POLR1F, LACTB, PBX4, PPM1K, TPRG1, TRAPPC2, SH2D3C, KLF2, JOSD1, NAA25, CYB5R1, MSI2, PPP1R15B

Column: pcbi.1010761.s009.xlsx-Epi_GEMs-V433
Genes (46): PUM1, PNPLA8, USP11, SECTM1, ASS1, DIP2B, YTHDF3, DUSP1, SP3, RAB3D, CXADR, TRERF1, CEMIP2, ECE1, DSC2, KLRD1, SAMD9, ZNF83, ZNHIT6, MFGE8, PCNX4, IRF2BP2, KRT18, PLAU, KRT16, ZCCHC10, CCNL2, NEIL2, NELL2, SETD6, ZBED6, NUP50, ZNF526, COL5A1, TAF1A, RAD1, LTB4R, AKAP17A, PDGFA, H2AX, ZNF677, NECTIN2, NAIP, CCL28, IFIT5, CCL2

Column: pcbi.1010761.s009.xlsx-Epi_GEMs-V434
Genes (47): CHSY1, GRIPAP1, TFDP2, PSMA6, IL33, INSIG1, IFFO1, PUS7L, NSF, HELLS, CLCA2, JMJD6, ZFAT, N4BP1, RPL7, HS3ST1, ZNRF1, USP47, TYMP, GDPGP1, HMG20A, HDIP1, LDLRAD4, PTHLH, MAP3K12, ESAM, FSTL1, ZNF595, SNED1, SLC25A24, TUBGCP2, C11orf71, TIFA, RND3, SMURF2, KRT16, CSRP2, FBXL5, PRKD3, EPHX2, APOBEC3C, FRMD4B, TC2N, MYO5A, KLF4, ZNF562, MT1F

Column: pcbi.1010761.s009.xlsx-Epi_GEMs-V435
Genes (45): CXCL16, PRR12, PDLIM5, CCDC170, ZMYM3, OTULIN, BOD1L1, ATP11A, RNF169, THEM4, NAA30, RGCC, TULP4, HIC2, COL3A1, STAT6, ANKRD28, NFAT5, CFAP410, EXOC3, OSBPL7, OXSR1, BDP1, HEXIM1, GALNT1, BCAS3, RBM34, ABCA7, SMIM14, SYNJ2BP, ZBTB38, ZNF347, ETV7, STMN1, CDKN3, SETD5, CELA1, S1PR5, MEF2D, ATG9A, KLHDC10, PHKG1, ZNF687, CDC42EP3, CAVIN1

Column: pcbi.1010761.s009.xlsx-Epi_GEMs-V436
Genes (46): SPTY2D1, MRGPRF, DMAC2L, CCL21, CTBP2, ZBTB2, HIF1AN, TUBE1, GIMAP7, ITCH, IFITM3, APOL1, PPFIBP1, WRN, GOLGA8A, KLHDC10, ZBED4, KAT8, NUP210, CLIP4, S100B, SDC4, UIMC1, ZNF467, CCDC82, CHCHD6, PIGB, NPLOC4, ATF3, SLC43A2, TNFSF15, FAM110A, TULP4, GNB4, MCF2L2, TASOR2, CDS2, DNAJB1, PNP, IRAK1, PELI1, SEMA3C, C19orf33, PPP1R3E, CXCL17, ZCCHC10

Column: pcbi.1010761.s009.xlsx-Epi_GEMs-V437
Genes (45): RALGAPA2, TFDP2, KRT14, BRD9, MTREX, DCUN1D1, MARK2, PRKAR2A, CSF2RB, TMEM65, NIBAN2, SLC5A3, NSUN5, FBXO32, CCNG2, ZNF524, AKR1C2, MT1E, SNTB1, FKBP4, SUGP2, EML4, IL1RN, NMB, LYG2, C3orf38, MCM7, CGAS, DMAC2L, CCDC88B, ZNF569, SMNDC1, AGA, PREPL, CFD, USF3, G0S2, REC8, TM7SF2, CDK13, SULT2B1, H4C5, NAMPT, TUBA1C, BNIP3L

Column: pcbi.1010761.s009.xlsx-Epi_GEMs-V438
Genes (49): BCL9L, CXCR6, XPC, ZBTB43, ISG20, ANKMY1, KIF20B, RNF6, NUP50, LINS1, ZNF480, PER1, IRF7, NAALADL1, ZNF680, DCUN1D1, RFX5, SMNDC1, ZNF430, ZNF83, CUL5, ZNF524, HSPA1B, ZNF382, SSH1, SGSM3, UBE2W, SCYL2, ZNF160, KCNN4, SKIC2, EPCAM, FSD1, ZFHX3, RNF141, VPS13A, SMIM14, ANGPTL4, B4GALT5, AP3M1, ZNF398, GNPAT, MCTP2, CCN2, ZNF830, FBRSL1, CPD, ASPSCR1, CCND1

Column: pcbi.1010761.s009.xlsx-Epi_GEMs-V439
Genes (44): TOR1AIP1, ZNF234, VEGFA, ZBTB39, CCDC102B, ITGB8, TMEM164, TLNRD1, MXI1, ING3, DHX30, ITGB6, EDN1, CYB5D1, SRF, ENC1, SLC2A3, EXOC3, EPHA2, FABP5, SLMAP, ERO1A, NUP160, INPP5A, ZNF292, DHRS1, PITX1, KLHL24, ESF1, PUM2, UGCG, SBNO1, UBE2G2, CD52, LIMA1, ADGRL2, SETDB1, DUSP5, HECA, TSC22D2, XAB2, SGSM3, CCL21, RPS6KC1

Column: pcbi.1010761.s009.xlsx-Epi_GEMs-V440
Genes (46): CAPG, NUFIP2, MACC1, ERO1B, AFTPH, RRAS2, PPP6R3, TOPORS, TAF3, SMAD9, GUCY1A1, MDC1, UBR5, BLOC1S6, SAA2, TTC32, GSTP1, IFIT3, MDM4, PHKA2, ZNF160, G0S2, EFHC1, RNF6, PILRB, RAF1, APLNR, CD8B, AREG, CCDC14, FEM1A, CHORDC1, TRIM33, PAQR7, DKK3, BAZ2B, STAG1, ZDHHC20, IRF9, HSPA6, MIDEAS, RGP1, RIT1, MCRIP2, INAFM1, ARSG

Column: pcbi.1010761.s009.xlsx-Epi_GEMs-V441
Genes (45): LYRM1, APOBEC3C, MPZL2, CAPN15, NUP58, ZNF500, GALNT2, TNFAIP6, ZNF84, HDIP1, CRABP2, AGO1, MAPDA, CES4A, LGALS8, BRICD5, NIBAN1, ARID4A, DOCK10, ZNF431, ZBED2, CPA5, SLPI, RAB33B, GPANK1, PSEN1, SETDB1, DUSP6, HIPK3, RIGI, COXFA4L2, NOL12, WARS1, ACAP3, VPS37B, ZKSCAN2, YBX3, GABARAP, NHERF2, FBXO34, MAP4K2, FOXO3, EML4, SLMAP, RNF135

Column: pcbi.1010761.s009.xlsx-Epi_GEMs-V442
Genes (44): CENPB, TAOK1, ALDH1A3, SMG6, HIPK2, SOCS3, SMURF2, TRAPPC10, RIN3, ADCY4, KAT6B, H2AC6, STAG1, HSPA2, HBA1, ZNF280D, LRRK2, LYAR, MDFIC, GDPGP1, CXCL16, TUBB2A, GLMN, NIBAN2, IRF4, FEM1B, MUC4, CCNG2, MRPL10, LY6K, LRRC58, CES4A, SSX2IP, ARRDC4, RAD54L2, RGS14, CDKN2AIP, HILPDA, SERPINB9, AGAP2, RFX5, GALT, METTL4, HMOX1

Column: pcbi.1010761.s009.xlsx-Epi_GEMs-V443
Genes (44): LHFPL6, RABGAP1, TFF3, AOPEP, CCDC186, PHC2, RUNDC1, ZNF276, DGKH, IL4I1, THAP12, MAST4, USP7, SERPINI1, PROSER1, SLC30A7, SYS1, SNX29, DNAJB1, OXSR1, DERL3, DDIT4, CENPF, INSIG1, FTL, ZNF302, CLDN10, SLA, TMEM60, KLF16, DCAF16, FOSL2, INAFM1, CXCL12, GLE1, HERC5, SMNDC1, PGF, LPGAT1, TTC39B, ARL5B, AKR1C3, SIRPA, ZNF528

Column: pcbi.1010761.s009.xlsx-Epi_GEMs-V444
Genes (46): TIPARP, RPP21, ACTN1, BATF, CLSTN1, TRMT10C, CDCA7, RECQL, SEC24A, EIF2AK3, NR3C1, BCL11A, APLN, ADGRF1, ARHGEF11, MX1, HAVCR2, HMOX1, PSMA6, SCO2, YBX3, TRAF3, TFRC, IFI6, TBCD, IGSF6, LYRM7, GADD45G, RIN2, EHF, CHD3, EPCAM, ZNF429, SERINC2, LGMN, GPATCH2L, UBLCP1, SPEN, LCOR, SFSWAP, FBXL5, ZNF502, NCCRP1, C1QB, EPS8, BCL2L11

Column: pcbi.1010761.s009.xlsx-Epi_GEMs-V445
Genes (45): BCL3, ARID1B, PIK3R1, TMEM88, CCDC80, ATP6V0A2, RAF1, PARD6B, MAP3K12, ZCCHC10, CDK11B, TUT7, ANXA1, CREBBP, SLC2A4RG, GALNT1, RPS6KA3, LIPA, SLPI, ZNF148, ZSCAN5A, KMT5C, PDS5A, TBC1D24, TRMT1, SPAG9, TNIK, PHTF1, SMARCC2, IL1A, SIPA1L1, DMAC2L, ARL8B, FUCA1, RNFT1, TRAK2, ITCH, CES2, PIK3CA, EPCIP, ZNF792, DSC2, SUN1, MT2A, SLC26A2

Column: pcbi.1010761.s009.xlsx-Epi_GEMs-V446
Genes (46): FAXDC2, BCL2L1, SFT2D2, ATP2B1, CD38, ATF3, GK5, GZMB, SENP6, TUT7, PALMD, DIS3, SUPT20H, KRT13, NOTCH3, SLC15A4, PSEN1, RPL7, AMPD2, ELMO1, SLC31A2, WDR82, PGD, SAMD1, CSF2RA, C2orf69, TOPORS, NBPF15, BAG3, MAP3K14, TRMT1, CTBP1, ZNF583, AKR1C1, CRISPLD2, ARSD, APOA1, TLNRD1, METTL4, CDCA7, RNF130, ATM, PYROXD1, RCBTB2, GOLGA4, BEX3

Column: pcbi.1010761.s009.xlsx-Epi_GEMs-V447
Genes (41): KLF2, SAT1, GLIPR2, ZSCAN18, DIAPH2, BEST1, MCM5, EEIG1, SMARCA2, DHRS3, HDDC3, PLPP5, STXBP3, PLEKHF2, CCPG1, NUAK1, SYMPK, DUSP1, AGO2, GALNT1, IDNK, MINDY2, DPF2, TMLHE, MAGT1, CNOT8, ITGB4, BEND7, IST1, RBM22, SLC71A2, POLM, CHORDC1, TRAPPC14, ZNF577, RGS14, USE1, ZNF644, MEPCE, AOPEP, CYP1B1

Column: pcbi.1010761.s009.xlsx-Epi_GEMs-V448
Genes (45): RAB5B, IRF2BPL, KLF4, GAPDH, CUTC, TC2N, SLC25A53, USP47, CHI3L1, EPAS1, GPANK1, PADI2, SLC6A6, JUP, DRAXIN, KIFC2, GDPD5, GABPB2, AKAP8, STXBP2, SLC25A45, PRDM1, STS, MOAP1, TIFA, PHACTR4, NR3C1, GIMAP8, NCOA4, TBXAS1, KIDINS220, ASTE1, PHKG2, PABPC3, R3HDM2, SETD5, SAT1, TMEM80, FEM1A, DAPL1, LHPP, LCAT, HEXIM1, HCAR2, ACAT1

Column: pcbi.1010761.s009.xlsx-Epi_GEMs-V449
Genes (46): PIK3C3, NKG7, MYH11, LAMP5, FRMD8, CD81, CA11, KYNU, SUGCT, SOCS1, GALNT11, PRXL2A, ELK3, SAMSN1, CSKMT, NR3C1, SYNM, MRPL10, ACSL1, PLEKHF2, BBS2, KLF7, PURB, EGFL7, XPO1, CENPF, CASD1, CCDC50, HERC1, PPP6R2, MTG1, NPEPPS, RIMKLB, CFD, EPS15L1, ZDHHC21, NOTCH3, ARID3B, VAV3, DCAF5, CFAP20, TCF4, B3GNT5, DUSP23, LCORL, GABRP

Column: pcbi.1010761.s009.xlsx-Epi_GEMs-V450
Genes (44): PRRC2B, CCNY, ZNF844, MYO6, MIDEAS, ANO9, CD24, CTSZ, SLC31A2, CDC42EP3, IL9R, PTGS2, TMEM144, FKBP11, C2orf68, TNFRSF12A, TENT4A, LGALS7B, ZNF281, LRRK2, MAGT1, HMOX1, TMEM209, H2BC11, PPP1R35, HGSNAT, PRPS1, ZKSCAN3, ZNF33A, PPP1R15B, ETFBKMT, ACOT7, BACE2, RDH13, TLE4, APOM, ARL4A, ZNF518A, C5orf22, ARPIN, UFL1, FBXO32, LRIF1, AP1G2

Column: pcbi.1010761.s009.xlsx-Epi_GEMs-V451
Genes (42): ATP5MGL, BOD1L1, CDKN1C, SMAGP, OLFML2A, H2BC5, VWA1, HDAC9, COL9A3, NFAT5, RNF141, KIAA2013, CXCR6, PPP1R14B, LMTK2, IQCB1, IER2, ENC1, MTSS1, CSGALNACT2, PTN, GSN, UPF3B, USP53, KLF11, TM7SF2, KRT13, KANSL3, DAGLB, LTB, IL33, SNAI2, SETX, SECTM1, FAM110A, COA6, LTA4H, TCIM, NUSAP1, SYNGR1, UBXN7, RDH13

Column: pcbi.1010761.s009.xlsx-Epi_GEMs-V452
Genes (46): WDR54, MID1IP1, NUPR1, MRPL10, NF1, MFGE8, ADGRF5, MIDN, KDM1B, PPP1R10, GALNT11, UBR4, PRR5, RNF170, MT2A, SMIM14, COG3, KAT8, BOLA2B, CCNG2, AXIN1, GJB2, ZRSR2, MYBL1, LY6G5C, RBM14, LGALS3, CSAD, EXOC4, DTNBP1, DDX10, ZBTB41, KANSL1, PRRC2A, THBS2, MTUS1, ATP6V1E2, ATP8B2, RBP7, CRYAB, HEXIM1, LRRC32, KRT75, PLPP3, CH25H, DLG1

Column: pcbi.1010761.s009.xlsx-Epi_GEMs-V453
Genes (45): ASCC3, MPRIP, CYP1B1, THEMIS, ITGA9, CEACAM6, CCDC82, CEP78, ARL4C, RRAS2, SLC25A24, EID3, SDR16C5, MAFB, TMEM260, SAMD8, SCAMP4, TUBA1A, PPP1R35, ULK3, GMCL1, GSTP1, ARRDC4, GIGYF1, ZMYND8, ZBTB49, CSKMT, PGGT1B, ABHD13, EML4, ITGB8, CCDC174, HSD17B7, RFLNB, CCDC142, CCND1, JUN, MTF1, UBE4B, IRF2BPL, ZFAND2A, TP53INP2, CRKL, CALML5, FCRL1

Column: pcbi.1010761.s009.xlsx-Epi_GEMs-V454
Genes (47): ZFYVE16, TM7SF2, MYD88, SMG7, RFESD, PI4KB, MKNK1, CXADR, LIPT1, ZBTB35, MAFK, PLOD2, EDEM1, CUL2, LYRM9, HOPX, DNAAF2, WDR82, FBXO11, RAB24, TINAGL1, IL13RA1, CYP24A1, ABCA5, KLHL24, KCNK6, TMEM100, IL4R, TRIM8, PAPOLG, CKLF, NFKBIA, SFR1, TM4SF1, KRT16, ST3GAL6, LGMN, VEZF1, EGR1, TENT5A, LPCAT4, USP53, GPAT3, MTREX, TLR5, KRT23, IRS2

Column: pcbi.1010761.s009.xlsx-Epi_GEMs-V455
Genes (47): SERPINI1, ID1, WWP1, CEBPD, LHFPL6, CNOT10, SYNC, TUBGCP2, INSIG1, SERPINF1, TDP1, ZBTB43, HSPA6, CMTM8, SNX27, FOSB, ICE2, MGA, MT1F, APOL1, PANK2, KLF11, ZBTB35, SGK1, TBL1X, STX16, PRPF3, LIPE, TUBGCP5, TUBB4B, RPS29, GMCL1, TFPI, NBPF14, ZBTB44, SQLE, ADAM15, CCND2, DAPP1, ZNF335, HNRNPLL, ZNF385A, DYRK2, HACD4, ZNF764, RAB21, IFIT3

Column: pcbi.1010761.s009.xlsx-Epi_GEMs-V456
Genes (48): PLCG2, MTMR3, UNC119, DUOXA2, ACSF3, TNPO3, SUSD6, BATF3, USP25, SCYL2, DENND5A, TREM2, FBXL3, KIZ, GNB4, CHCHD6, SLC25A35, IST1, PCNA, FAM111A, ZNF626, FYRD1, ATXN3, SAMD4B, ZDHHC18, COL1A2, TMEM87B, BBIP1, PDS5B, PLEKHG3, APMAP, NFIL3, KRT78, NPRL2, ANKZF1, PAK1, NAB1, PKIG, NACA2, PHF3, USF3, ZKSCAN1, PHLDB3, PARP12, ZFP91, RBM10, LTBP4, ZNF605

Column: pcbi.1010761.s009.xlsx-Epi_GEMs-V457
Genes (44): OTULIN, GOLGB1, OTULINL, BLTP1, ANKRD37, SETD5, PGD, ARHGEF40, DYNLL2, IER3, POLG2, TAOK1, SFN, MID1IP1, SMIM14, CLMB, ACOT7, ARHGAP26, ACTB, IL23A, B3GNT7, CCL18, GBP3, PPP2R5E, CTTN, NFATC2IP, USP11, LIN37, TSLIG3B, ARHGAP24, FCF1, SLC7A11, SH3TC1, FHL3, ARIH1, LDLR, RASSF3, TP53I11, LAYN, NCOA7, NAPEPLD, PRRT3, PLCB2, MED15

Column: pcbi.1010761.s009.xlsx-Epi_GEMs-V458
Genes (45): ERO1A, NEU3, CXCL8, TOP2B, RASSF6, ASCC3, CRLF3, SOCS2, INPP5F, EMP2, N4BP1, SMARCD3, AUTS2, ORC4, IKZF2, RPS6KB1, RARRES1, BDP1, PPTC7, EGLN1, CMC1, PLCB1, DIS3, TTC39B, MUC16, KLC1, NEFL, LY6K, DNHD1, PTPRO, SFSWAP, IFI44, APOL3, ZNF644, GAN, GPD1L, PGAP6, ANO9, PPP1R14A, RECK, SH3BP2, LGALS3BP, F8A1, TMC5, NCOA2

Column: pcbi.1010761.s009.xlsx-Epi_GEMs-V459
Genes (46): KRT13, IFNG, APOBEC3G, LRCH3, PPP3R1, STEAP1, MLH3, LYPLAL1, RECK, ZFYVE27, KMT2B, GIMAP7, SPRR2G, CKS2, STRBP, CCL20, ABCA5, SPEN, HSPG2, CPEB2, CPNE8, RUFY1, ASXL1, AGO3, ZBTB38, AP1S2, CCR2, CSF3, IQCB1, MINDY2, ZNF865, NUP58, RNF19B, TNFAIP2, GDF15, NBPF3, CTTN, LYN, CLMN, C11orf96, PIGN, EHMT1, WIPF2, BPGM, PIF1, ALDH1A1

Column: pcbi.1010761.s009.xlsx-Epi_GEMs-V460
Genes (47): ZBTB49, NCOA7, SNX30, SYNE2, BAZ2B, SFRP4, HELLS, NUP160, KCTD2, ARB2A, POLR3E, SLC36A4, NRG1, SATB1, RETREG3, PTPRE, RFFL, VCPIP1, SSBP3, MYADM, ZBTB37, FEM1C, UNC119, FBXL3, UBE2G2, TFDP2, PBRM1, FAM43A, BEX5, ID2, SMARCC2, BIRC5, XIAP, TMEM106B, SLC30A4, CLDN1, NLRP12, EDN1, RHBDF2, INHBA, AMIGO2, DNAJC10, DAAM1, CACUL1, SOCS3, NPDC1, C19orf38

Column: pcbi.1010761.s009.xlsx-Epi_GEMs-V461
Genes (47): SMC1A, CHD7, NBL1, IFT38, DSC3, ABL2, LARP4B, VEGFA, CISH, NSMAF, NLRX1, RGS5, JOSD1, CLU, ZNF267, MAGT1, ZIK1, CCDC174, ULK1, DPYD, GAK, MCPH1, CUX1, CCDC30, AP4S1, TK2, PLXND1, USP22, FMO5, ARID1A, RAMP1, NOMO3, UBQLN2, ACACB, RBM22, STXBP2, ZSWIM6, BACE2, TMEM167B, RGS16, ATOSB, HPS4, DOCK5, SLC5A3, RNASE1, LGALS8, NPL

Column: pcbi.1010761.s009.xlsx-Epi_GEMs-V462
Genes (45): IFRD1, C19orf33, DNAJC5, WDR76, C11orf96, FAM43A, MT1X, ELMOD3, CCDC50, ITGAM, TMOD1, BDP1, ORC4, DIRAS3, DAPP1, PHKB, EFEMP1, INHBA, MBD3, ALDH3B1, ISG15, EXD3, TIMP2, NQO1, N4BP3, CHD3, TTC9, CAV2, FHL3, PPP3R1, PURA, B3GNT7, CCDC91, USP18, NMT2, AASDH, DBT, TAF13, TPPP3, SYNM, SPATA20, UBXN2A, MYBL2, GRN, SUSD6

Column: pcbi.1010761.s009.xlsx-Epi_GEMs-V463
Genes (46): SHC1, EDRF1, TAGLN, CCNB1, PDP1, RDH10, CIMIP2B, ZBTB32, REC8, USP20, KLF9, ZNF736, G2E3, DENND10, PPP1R3D, MYO6, TOB1, CEBPB, ARL4C, TOR1AIP2, ZFC3H1, CALHM6, PLAC8, CCNK, ZNF562, TLR7, STAB1, PHLDA1, FAM13B, ZC3H12A, STAU2, METRNL, DRC8, CWC25, GPCPD1, NOL4L, SDR39U1, SNAP47, MAL2, AKT3, PELI1, ENGASE, EML2, GCNT2, MUC1, CREBZF

Column: pcbi.1010761.s009.xlsx-Epi_GEMs-V464
Genes (48): EIF5AL1, SEMA3C, HYAL2, MYLK, INSL3, THAP5, MXD1, HP, ALDH2, SPTY2D1, HSH2D, GABPA, ACSL6, TNF, PURA, HS3ST1, RNF43, RAP1GDS1, TUBB6, ZNF678, ZFPM1, TRIP12, ZBTB43, HECA, CPPED1, UBN2, CDKN2D, TMEM168, TRIM66, IL6, RNF168, WDFY2, PTGES, BACH1, RNF216, DHRS1, KMO, PMAIP1, MASP1, TAL1, TRRAP, ZNF292, POLR3E, APOL2, VPS13A, RAB1B, RAMP2, CD6
